Paper: PMC8837575
Source: Rummagene, which extracts columns of genes from supplementary tables. Genes are given as human symbols even where the study used another organism, and not in the table's order.

Column: 281_2021_Article_902.nxml--Gene
Caption: the disease heritability, the sample size, and the disease genetic architecture (Tables 1 and **2**)  Putative causal variants with PIP > 95% for autoimmune disorders. See Table 1 for trait abbreviationsNOD2IL2RALRRK2IL23RPRDM1HNF4AIFIH1GPR35RTEL1-TNFRSF6BCARD9IKZF1NKX2-3SMAD3JAK2TERTPTTG1-MIR146AIKBKEWDFY4TNFSF4TYK2RNASELHACE1KCNH7IL12BTRAF3IP2-AS1DDX58NFKBIANOS2UBASH3A
Genes (26): HNF4A WDFY4 PRDM1 IL2RA IKBKE LRRK2 NKX2-3 IFIH1 SMAD3 NFKBIA GPR35 CARD9 NOS2 TNFSF4 HACE1 UBASH3A KCNH7 IL23R TERT NOD2 JAK2 IL12B RIGI IKZF1 RNASEL TYK2
